Paper: PMC2928718
Gene lists read by software from the paper's tables and supplementary files (Rummagene). Names were converted to human gene symbols, whatever the organism studied; row order is not kept.

Column: v1.xml-Table_3-Closest_gene
Genes (13): PAG1 CDH2 TOX3 HMGB1 IPO7 PROX1 SLC7A11 GOLGA5 GRAP2 THBS4 MACROD2 ATXN7L1 ZNF143

Column: v1.xml-Table_4-Gene
Genes (16): CCL5 TSG101 HLA-B APOBEC3G TRIM5 IFNG CXCL12 IL4 PPIA CCL2 IL10 MBL2 CCL3L1 CX3CR1 CXCR1 CUL5

Column: v1.xml-Table_5-Unnamed_4
Genes (23): FREM1 RXFP2 FBP2 UPP2 NHLRC2 ASS1 PSORS1C1 SCD5 GNG4 C6orf15 SMYD3 CYP2C8 MC4R THBS2 OR12D3 TOX3 AIF1 COL14A1 ALDH18A1 CNOT4 DEPTOR TNR GNPTAB
